Paper: PMC11622003
Gene lists read by software from the paper's tables and supplementary files (Rummagene). Names were converted to human gene symbols, whatever the organism studied; row order is not kept.

Column: ol-29-02-14823.nxml-Table_II-Genes
Genes (30): ALKBH5 CBLL1 EIF3A ELAVL1 FMR1 FTO G3BP1 G3BP2 HNRNPA2B1 HNRNPC IGF2BP1 IGF2BP2 IGF2BP3 METTL14 METTL16 METTL3 METTL5 PRRC2A RBM15 RBM15B RBMX VIRMA WTAP YTHDC1 YTHDC2 YTHDF1 YTHDF2 YTHDF3 ZC3H13 ZCCHC4
